Paper: PMC8180279
Gene lists read by software from the paper's tables and supplementary files (Rummagene). Names were converted to human gene symbols, whatever the organism studied; row order is not kept.

Column: jir-14-2301.nxml--Name
Caption: detection system (Bio-Rad Laboratories, CA, USA). Primer sequences and amplification sizes are presented in **Table 1**  The Primers Used for qPCR AnalysisHDAC1HDAC2HDAC4HDAC5HDAC11
Genes (5): HDAC5, HDAC2, HDAC4, HDAC1, HDAC11
